Paper: PMC10304234
Gene lists read by software from the paper's tables and supplementary files (Rummagene). Names were converted to human gene symbols, whatever the organism studied; row order is not kept.

Column: 12885_2023_11090_MOESM1_ESM.pdf-1-Symbol_antibody
Caption: were prepared according to the standard procedure. The sections were incubated with antibodies (Table S**1**)  Additional file 1: Table S1. Primary antibodies and dilution for immunohistochemistry and immunoblot analysis
Genes (6): DPYSL3, AKT1, HK2, SLC2A1, MTOR, RPS6

Column: 12885_2023_11090_MOESM5_ESM.xlsx-工作表1-Table_S4_The_Top_500_Most_Significant_Differentially_Expressed_Genes_That_Negatively_Correlated_with_DPYSL3_Expression_in_TCGA_BLCA_Dataset
Caption: the BLCA dataset of TCGA were extracted and are listed in Tables S3 and S**4**  Additional file 5: Table S4. The top 500 most significant differentially expressed genes negatively correlated with DPYSL3 expression in bladder cancer
Genes (465): TEFM, GLTP, YDJC, UBE2O, LPAR2, RC3H1, ZNF207, YTHDC1, SRP9, ATXN7L3, TMCO6, SLC44A3, PTCD3, ABHD17C, RBM47, SH3GLB2, PHLPP1, DDX55, FAM193B, RSRP1, MPST, ZNF485, RPL36A, ATP8B1, SLITRK6, ENOSF1, ZNF552, DHRS2, HPGD, ECHDC2, RAB25, FOXQ1, SLC38A2, HCN3, CCAR1, CCDC14, OR10H1, DIP2A, SAMD10, VIPR1, EVPLL, GCLC, CDC42BPG, TNFRSF21, CATSPER2, ZNF107, ZNF823, NR2C1, AQP3, TSEN2, TMEM69, PABPC1L, SPIRE2, PCGF3, ZNF165, TMEM134, HADH, NADSYN1, ZNF138, ZNF100, AGAP6, MARVELD2, MKNK2, KLHL31, DHX15, SRCIN1, ARHGAP27, SSH3, KRTAP5-10, HIP1R, SYTL1, ZNF223, PHGR1, LYPLA1, MAOA, DENND2D, MST1, TBC1D3B, EXOC7, FANCL, TRMT10A, ZNF518A, TMEM41B, IP6K2, ZNF140, TMEM161B, RHBG, SMUG1, NDUFA7, BICDL2, ZNF211, CCDC120, LUC7L3, RAPGEFL1, ZNF195, METAP1, MAGIX, GOLGA6L9, GNL3, ORC4, WDR90, PHF8, ZFP62, THEM6, ENGASE, SRSF6, COX18, MRPS26, SRSF2, MRPL16, IL20RA, PEX11A, UQCRH, CAPN14, KAT2A, KDF1, PILRB, ARV1, EXOC1, THUMPD2, ADIRF, BZW2, TC2N, PLA2G2F, MRPL32, POLR1C, NFATC2IP, TMC7, ERN2, ELOVL6, ERBB3, CC2D1A, MRRF, SWSAP1, ALG13, KIFC2, NFXL1, PRICKLE3, MTERF1, PLXNB1, SMIM15, DND1, GOLT1A, SLTM, ERI2, TRERF1, ZCCHC8, PLEKHA7, SH2D3A, MCCC2, SIRT7, LPIN3, SACK1H, TBC1D3H, PTK6, ZNF586, ZNF91, TBX3, AGR2, CBLC, ZNF57, NECTIN1, ACP6, RNF128, BTBD16, RXRA, MFSD8, SLC45A3, CIAO1, MGST1, ATG4D, RGL3, CRB3, PTCD1, GGT6, MIEN1, FAM219B, FRAT2, CNTD1, SRPK1, ZBED8L, ZNF266, UPF1, TRPV1, MAPK8IP3, TRAF4, ZNF513, TMEM63B, ELF3, ZNF443, OFD1, TSGA10, TMEM184A, TMEM63A, NR2F6, RSKR, STAP2, ACY1, TNK1, GSTO2, CD46, KRTAP5-9, ZDHHC23, SLC22A5, STRC, RAB11A, DDX39B, DNAJA4, NFRKB, RAD9A, MIGA2, CSTB, NAA25, HAPLN1, WDR77, LETMD1, NUP50, ADGRV1, POU5F1B, FEM1A, SEMA6A, PLEKHH1, CHERP, U2SURP, NPAS2, KLF5, ADAT2, ACOXL, CEP95, HOXB3, EWSR1, AKAP8, GTPBP10, MTX2, ICA1, CYP4F12, CCNL1, DDR1, POU5F1, EPN3, TRMT13, BDH1, PLIN5, MFAP3L, CBR4, FAAH, COIL, VSIG2, PCP2, MTHFD2L, WFIKKN1, SHROOM1, MRI1, LAMTOR3, UQCC1, MBTD1, KRR1, ZNF493, FAM133B, ANKRA2, S100P, NAA40, PLA2G4D, HSD17B4, ZNF721, ANKRD46, GRAMD1C, OXSM, BCKDHB, NHSL3, ADGRF1, TMBIM6, CD2AP, MRPL27, ESRRA, ZNF600, FBXL19, OVGP1, MAP7, TBC1D8, CATSPERB, E2F8, HES1, JMJD7-PLA2G4B, CCNG2, SLC25A36, SLC25A10, TOB1, DQX1, DUS1L, RGL2, HMGCS2, MGST2, TFCP2L1, ZBTB9, TMC4, PPIP5K1, TCAIM, PIK3C2B, UBN2, ISOC1, RAMAC, SPRYD4, ESRP2, VEGFA, ZNF692, LIMD1, COX6A1, TMEM94, PDE8A, YOD1, UBA6, SLC23A3, ZNF558, PLEKHH3, MCRIP2, LEAP2, PGAP2, GOLGA8A, ZBTB7B, FBXO41, ASCC2, HAUS3, PRPF40B, SCAP, REG4, PRPF39, PGBD2, CXXC1, ZNF799, CYP3A5, ANKRD49, ZNF296, NSUN6, HOMEZ, PPARG, ZNF786, ID1, AP1G2, LRATD2, GATA3, CFAP44, FBP1, PICK1, FOXA1, SRC, CCNT2, RUNDC1, UBE2N, RELCH, CDC50B, TBC1D3, RAB40C, GALE, SH3YL1, PATZ1, ARL6IP1, MARS2, CEBPA, FAM162A, TRMT10C, GRTP1, SPINK4, BCAT2, POF1B, TMEM154, CAMSAP3, HSD17B2, PABIR2, CYP2C18, GRHL2, EVPL, PIGA, DHX34, SS18L1, EPOP, TEKT5, PPFIBP2, LRRC1, PLA2G6, AARS2, WDR97, FAAH2, TRAK1, CASP9, CNOT11, LNX1, UGT2B28, AGAP4, GRHL1, U2AF2, FGFR3, TRMU, CYB5A, FXYD3, VPS37B, CLUH, CSAD, PAN2, DTX4, GUF1, ULK3, ALAS1, AP1AR, CLASRP, NELFA, CCDC125, ZNF253, ZNF431, USP3, SPTBN5, THRB, RAB15, GRSF1, ILF3, PAXBP1, PCYT2, GK5, LIPT2, ZMYND8, ZSCAN16, PIGL, FASTKD1, PLEKHG6, KHDC4, HOOK2, ILDR1, PLA2G4F, SRRT, ZNF440, NFYA, ZNF682, PDCD2, ESM1, CRACR2B, RBM25, UVSSA, MBD1, PLEKHA6, ANKRD13D, CNKSR1, NOL12, HEXIM1, AOC2, MZF1, PYM1, CYP2D6, PRKCZ, PLA2G12A, OVOL1, SLC38A1, ESRP1, SEMA3F, CHMP4C, AP1M2, SH3BP1, TCERG1, RBBP8NL, CCNL2, GSDMB, ZNF506, SLC26A1, CKMT1B, ACSL5, MTMR4

Column: 12885_2023_11090_MOESM4_ESM.xlsx-工作表1-Table_S3_The_Top_500_Most_Significant_Differentially_Expressed_Genes_That_Positively_Correlated_with_DPYSL3_Expression_in_TCGA_BLCA_Dataset
Caption: The 500 transcripts whose levels were most significantly positively or negatively correlated with the DPYSL**3**  Additional file 4: Table S3. The top 500 most significant differentially expressed genes positively correlated with DPYSL3 expression in bladder cancer
Genes (492): FMO2, DDIT4L, RAB3IL1, PKIG, SYPL2, GLIPR1, PTGIS, ACTC1, GLIS2, SLC24A3, CALU, PLPP7, PSD, SPSB4, SCRG1, STARD13, PDGFC, PRELP, SUGCT, CCDC80, PDLIM7, LHFPL6, MEF2C, SH3RF3, MFGE8, NID2, ARSB, ADAMTS6, ISLR2, NAP1L3, ISLR, CPA3, ST6GALNAC5, ITGA7, RSPO3, COL1A1, NIBAN1, CILP, VSIG4, ANKRD29, COX7A1, SYDE1, PDE1A, COL1A2, CSDC2, PCOLCE, ADAMTS2, TCEAL2, GAS1, ALDH1L2, ANK2, KCNJ8, VIM, TCEAL7, RBPMS2, EFEMP1, TNFSF4, C4A, PHYHIP, FXYD6, SLC39A14, LUM, TMEM240, JAM3, TNC, SCN1B, NEXN, RECK, ZEB2, NEGR1, COL6A1, MPP1, PDGFRB, CNTN1, SELENOM, CD248, GPR176, LRIG1, SFRP2, COL6A3, FAM20A, PNMA8B, SNED1, ZNF521, COL16A1, THY1, TWIST1, MYL9, NXPH3, THBS1, FAIM2, MEIS3, TNS1, NUDT10, NTNG2, MN1, ADAMTS10, PLXNA4, FGF7, PPFIA2, LAMA4, RARRES2, LRRC17, ASPN, HTRA3, TCF4, DCHS1, ANXA6, ARSI, CLIC4, ARHGAP20, PTGS1, JCAD, ROR2, ADAM33, SGCA, ZEB1, LRRC15, IFFO1, RSPO2, ZCCHC24, TGFB3, SPEG, NACAD, DOCK11, PKDCC, C1R, MXRA8, COL15A1, TRPS1, CFL2, FBLN5, TAGLN, AEBP1, SYNPO2, LAMP5, C1QTNF1, COL8A1, TIMP2, SYNDIG1, AMPH, PTPRD, ALPK2, ARHGEF25, THBS4, MFRP, ITGB3, OLFML2B, DIXDC1, MYADM, SERPINF1, ABI3BP, IGDCC4, FILIP1, PRICKLE1, CAMK2A, ANGPTL2, IL10, HTR2A, COL3A1, PODN, DNAJB5, ECM2, HMCN1, PODNL1, MSC, CXCL12, HEG1, EMP3, AP1S2, PDGFRA, COL18A1, IGSF21, CDH11, GPC6, ATP8B2, CADM3, TPST1, GLT8D2, DACT1, PRUNE2, DACT3, HSPB2, GLIS1, ADAMTS12, ACTN1, CACNA1C, PALLD, ATP10A, CLIP3, CCN5, KANK2, NRXN2, TNFAIP6, OGN, ADAM19, HSD17B6, STK32B, FAM20C, RBM24, FERMT2, FGFR1, ARHGAP24, HEPH, TGFB1I1, SPON2, TUBA1A, CREB3L1, RCAN2, HSPG2, RAMP1, GREM1, MAP1B, RUSC2, TGFBI, NTM, BACH2, CTHRC1, ACTA2, CHRDL1, JAZF1, FIBIN, CHRD, RUNX1T1, APBB1, PLEKHO2, CSMD2, MXRA7, KCNQ5, MSRB3, PDLIM3, RGS9, LEFTY2, PDZRN3, ADGRD1, BGN, FLRT2, STX2, SGCD, PAM, LRCH2, COL10A1, FHL1, MITF, PLA2G5, LIX1L, FN1, ACTG2, COL5A2, COL14A1, DCN, CHRDL2, FAM180A, BOC, NCAM1, KLF9, PXDN, LIMS2, ARL4C, MYLK, PRR16, SGCB, HPSE2, ZFPM2, RGS2, TPM1, RAB23, NCAM2, SLCO2B1, SOD3, FMOD, ANTXR2, COL5A1, CPXM2, COMP, ADORA1, TSPAN4, HSPB6, RGS4, PCBP3, ATP8B4, FAT4, GATA6, GLIPR2, STON1, MAP1A, IGFBP5, IRAG1, ITGA5, LMOD1, GYPC, GFPT2, LRRC32, SCARF2, ENTPD1, EMILIN1, CALD1, HS3ST3A1, NUDT11, DPT, VCAM1, C1S, TMEM176A, SFRP4, PLN, SOBP, TIPE3, VENTX, ITGBL1, COPZ2, TPM2, CRYAB, FAP, ADGRA2, PTGER3, HSPB7, RBMS3, HSPA12B, TMEM176B, PLPP4, MEDAG, ITGA11, MOXD1, DDR2, MRO, CAVIN1, MAPRE2, MRAS, SYT11, CNRIP1, CPXM1, BNC2, SULF1, FILIP1L, MRC2, EFEMP2, PRSS35, COL8A2, SMOC2, SLIT2, CASQ2, GPX8, PRRX1, CTSK, TAFA5, LRP1, SPARC, TGM2, TWIST2, MMP2, CAVIN3, SRPX, LOXL3, ARMC9, IGF1, JPH2, KLF17, CPEB1, RUBCNL, CCIN, ADAMTS16, COL6A2, COL4A2, ZNF469, FNDC1, KIAA1755, PIP4K2A, FBXL7, CSRP1, CYBRD1, TENM3, P2RX1, WIPF1, ETV1, THPO, OMD, KCNE4, AOX1, CRISPLD2, RTL3, GLI2, ADRB3, GNAO1, ASB5, TMEM200A, DPYSL2, GAS6, CHSY3, OLFML1, MKX, HGF, HAND2, PDZRN4, HTRA1, FZD8, GNG2, KIAA1614, ENPP1, COLEC12, EYA1, ANTXR1, MFAP4, P4HA3, AKAP6, LAMA2, CEP112, GXYLT2, SLC16A2, ABCC9, SSC5D, LOX, CCN4, TSHZ3, NNMT, VSTM4, JAM2, RASGRP4, TNN, SPON1, ANGPTL1, RASL12, GAS7, ADAM12, CNN1, KCNMB1, SPARCL1, SORBS1, VCAN, GALNT15, LRRC2, PRKG1, FGF2, LGI2, ADAMTS14, TMEM158, LMCD1, ILK, NRP2, OLFML3, CD163, TMEM119, GGT5, MFAP5, FLNA, MRGPRF, CDH2, POSTN, FAM110B, CCL26, CES1, ADAMTSL1, MSR1, GALNT17, GEM, NAV3, ZFHX4, MAOB, CYS1, F13A1, SYNM, FSTL1, BAG2, FBXO32, MYH11, PTGFR, CR1, AARD, EDNRA, KCNMA1, PAPSS2, FBN1, APCDD1L, PDE5A, EBF1, REEP2, DCLK1, DES, POPDC2, LAYN, CCN2, ALDH1B1, EGR2, HIC1, AXL, KLHL4, AKT3, SCG2, SHISAL1, CALHM5, GATA5, MEOX2, FLNC

Column: 12885_2023_Article_11090.pdf-4-Gene_Symbol
Genes (5): PAPSS2, CILP, DPYSL3, DPYSL2, GMPR
